Paper: PMC5728719 (part 5 of 6)
Source: Rummagene, which extracts columns of genes from supplementary tables. Genes are given as human symbols even where the study used another organism, and not in the table's order.

Column: elife-28415-fig2-data1.xlsx-NT_v_HH13_Leader_txt-Name
Genes (821): AANAT, ABHD3, ABHD8, ABLIM3, ADAMTS19, ADAMTSL3, ADAP2, ADCY3, ADCYAP1, ADGB, ADGRA2, ADGRB3, ADGRG3, ADGRG5, ADHFE1, ADORA2A, ADPRHL1, ADRA1B, ADRB3, AGMO, AGT, AGTR2, AGXT2, AIFM3, AIRE, AK7, AK9, AKAIN1, AKAP14, AKAP6, ALX1, AMN, ANGPT4, ANKDD1B, ANKFN1, ANKRD13D, ANKS4B, ANO1, ANO3, ANO4, ANO6, ANO9, ANTXR1, ANXA13, ANXA6, AOAH, APBB3, APC2, APLNR, AQP1, ARAP3, ARHGAP20, ARHGEF5, ARMC2, ART4, ASB11, ASB15, ASNS, ASTN1, ATP10B, ATP2A3, ATP6V1G3, B3GNT7, B4GALNT3, BACH2, BARX1, BCL11A, BCL2L14, BIN2, BLK, BMPER, BMX, BPIFB3, BPIFB4, BRD2, BRDT, BTN1A1, C11orf16, C14orf39, C1QTNF6, C2, C21orf58, C3AR1, C3orf52, C9orf152, CA6, CACNA1H, CACNA2D2, CACNA2D3, CACNB2, CADPS2, CALCA, CALD1, CALR3, CAMKK1, CAPN13, CARD11, CARMIL2, CASZ1, CATIP, CAV1, CAVIN1, CBFA2T3, CBLN4, CCBE1, CCDC177, CCDC198, CCL4, CCNA1, CCR4, CD34, CD80, CD83, CD9, CD93, CDC20B, CDH8, CDHR2, CDHR4, CDKN1A, CEBPB, CETP, CFAP58, CHAC1, CHGB, CHODL, CHRNB3, CHRNB4, CIB1, CIDEA, CIMAP3, CIMIP5, CITED4, CLC, CLCN1, CLDN11, CLDN4, CLMP, CLUL1, CNGA1, CNTFR, CNTN6, COL13A1, COL15A1, COL21A1, COL22A1, COL23A1, COL25A1, COL4A1, COL4A2, COL6A2, COLQ, CORIN, CORO2A, CPA2, CPED1, CPLX1, CPN1, CRABP2, CRACR2A, CRB1, CRB2, CREG1, CRP, CRYAA, CRYBA4, CRYBB2, CRYGN, CSMD3, CSPG4, CSRNP2, CST7, CWH43, CXCL12, CXCL8, CYP21A2, CYP26B1, CYP51A1, CYTH4, CYTIP, DACT2, DCAKD, DCLK1, DDC, DDO, DDX4, DEFB1, DEGS2, DERL3, DHRS13, DIRAS2, DLG2, DLGAP2, DLK1, DLX1, DLX3, DLX5, DLX6, DMBX1, DMRT1, DNAH1, DNAH14, DNAI7, DNASE1L2, DOK5, DPYS, DRAXIN, DSCAM, DUSP6, DYDC1, EBF1, EBF3, EDA2R, EDIL3, EDN1, EDN2, EDNRA, EFHC2, EGF, EGR4, EIF5B, ELFN2, ELK3, EN1, ENDOD1, ENPP7, ENTPD2, EPCIP, EPHA10, EPHA3, EREG, ERG, ESAM, ESYT3, EVA1A, EYA1, EYA2, EYA4, EZR, F13A1, F7, FA2H, FADS6, FAH, FAM13C, FAM180A, FAM181A, FAM3B, FAM3D, FAM47E-STBD1, FAM53B, FBXO47, FDFT1, FEV, FGF10, FGF18, FGF4, FGF8, FGFBP2, FGG, FGL1, FHL5, FKBP6, FLI1, FLT4, FMO3, FOXC2, FOXG1, FOXI3, FOXL2, FOXN1, FOXN4, FOXO1, FREM2, GABRA6, GABRB3, GABRE, GABRG3, GALNT9, GCNT4, GDF10, GDPD5, GFRAL, GGT5, GIPC3, GJA3, GJA4, GJA9, GJB6, GJD4, GLDN, GLRB, GMIP, GNA14, GOLGA7B, GPR143, GPR146, GPR156, GPR68, GPRC5C, GPX3, GRB7, GREB1L, GREM2, GRIN1, GRK7, GRM3, GRM7, GSC, GSC2, GSG1L, GYPC, GZMA, GZMM, HAND1, HAO2, HAPLN1, HARBI1, HAVCR1, HBZ, HCN2, HCN4, HECW1, HEPACAM, HEPACAM2, HEYL, HHIPL2, HHLA1, HIC1, HK3, HLX, HMGCS1, HNF4G, HNMT, HORMAD2, HOXD3, HPGDS, HPS1, HPSE, HSD3B2, HTR1B, HTR1F, HTR6, HTRA3, IFITM10, IGFBP7, IGSF1, IGSF10, IHO1, IL10, IL13RA2, IL17RD, IL17REL, IL22RA1, IRF5, ISL1, ITGBL1, ITPR3, IYD, JADE2, JAKMIP2, JAKMIP3, KBTBD12, KCNA2, KCNC1, KCNC2, KCNE4, KCNH1, KCNIP2, KCNK2, KCNK3, KCNQ3, KCNS3, KERA, KIAA0408, KIF19, KIF26B, KITLG, KLHDC7A, KLHL30, KLHL31, KLHL32, KLHL38, KLHL4, KRT4, KRT5, KRT78, LAMA2, LAMB3, LAMB4, LAMC2, LAMC3, LCMT2, LDHD, LGALS4, LHX2, LHX6, LINGO2, LITAF, LIX1, LMCD1, LMO2, LMOD1, LMX1B, LNP1, LOXL4, LRAT, LRRC32, LRRC7, LRRC74B, LRRC9, LRTM2, LYPD6B, MAB21L2, MACC1, MAL, MAMDC2, MAP1A, MAP1B, MAP3K9, MARVELD3, MASP1, MAT1A, MB, MC3R, MCTP1, ME1, MEF2C, MEGF11, MEGF6, MEOX2, METAP1D, MEX3A, MGAT5B, MLC1, MLPH, MMP2, MMRN2, MOCOS, MOV10, MPEG1, MROH1, MSC, MSMO1, MST1R, MSTN, MSX1, MSX2, MTMR12, MTTP, MXRA5, MYF5, MYH13, MYH14, MYL1, MYOM3, NAALAD2, NACAD, NANOG, NCF2, NDNF, NDRG1, NDST3, NEB, NEFM, NEURL1B, NEUROD6, NFAM1, NFKBIE, NGFR, NHLH1, NIM1K, NIN, NIPAL1, NKD1, NKX2-5, NKX2-6, NKX2-8, NLRC3, NMNAT2, NMNAT3, NODAL, NOG, NOL4, NOX3, NOXRED1, NPBWR1, NPFFR2, NPHS2, NPR2, NPY5R, NR1H4, NR2E1, NR2E3, NR4A2, NR5A2, NRCAM, NRG2, NRIP3, NRN1, NSUN7, NT5M, NTN1, NTNG1, NUAK2, NXNL1, OBSCN, ODF2L, OGG1, OLIG3, OPN5, OSGIN1, OSR1, OSTN, OTC, OTOG, OTOGL, OTOR, OTULINL, P2RX1, PABPN1L, PAFAH2, PAH, PAMR1, PARM1, PAX1, PCSK2, PCSK6, PDE1B, PDE4D, PDGFB, PDLIM3, PDZK1IP1, PECAM1, PGR, PHACTR1, PHGDH, PIEZO2, PIGR, PIM1, PITX1, PKP1, PLA1A, PLB1, PLBD2, PLCB2, PLCH1, PLCXD1, PLEK2, PLEKHH1, PLXNA4, PNOC, POPDC1, POU4F3, PPARGC1A, PPFIA4, PPM1J, PPP1R17, PPP1R1B, PPP1R9A, PPTC7, PRDM16, PROC, PROK2, PRRG3, PRRG4, PRRX1, PRRX2, PSCA, PSPH, PTBP2, PTN, PTPN6, PTPRE, PTPRK, PTPRQ, PTPRT, PTPRZ1, PUSL1, QRFPR, R3HDML, RAB25, RAB37, RAB38, RAB7B, RAC2, RAG2, RAMP1, RANBP3L, RASD1, RASGRP3, RASSF6, RAX2, RBBP8NL, RBM24, RCSD1, RDH10, RDH5, RET, RFLNB, RFTN1, RFX4, RFX8, RGR, RGS1, RGS22, RGS3, RGS7, RGSL1, RHBDL1, RHBDL3, RHBG, RIBC2, RIMS3, RIPPLY1, RNF150, RNF19B, RNF212, RNF213, RPRML, RSAD2, RSPO4, RTN1, RYR2, RYR3, S1PR4, SAMD11, SAMSN1, SCEL, SCN10A, SCUBE2, SEC16B, SEMA3B, SEMA3G, SEMA6B, SERPINB10, SEZ6L, SFRP1, SGIP1, SH2D4B, SH2D5, SHH, SHISA2, SHOC1, SHROOM3, SIAH3, SIGIRR, SIM1, SIX1, SIX6, SKAP1, SLA, SLC12A1, SLC14A2, SLC16A12, SLC16A8, SLC17A8, SLC18A2, SLC22A7, SLC24A2, SLC25A48, SLC27A6, SLC28A3, SLC34A2, SLC35D3, SLC35F4, SLC38A4, SLC38A6, SLC46A2, SLC46A3, SLC4A9, SLC5A12, SLC5A8, SLC60A1, SLC6A11, SLC6A14, SLC6A17, SLC6A18, SLC6A2, SLC6A7, SLC7A5, SLC8B1, SLIT2, SLITRK3, SMAD6, SMOC2, SNAI1, SNAP91, SNCA, SNCAIP, SNTG1, SORCS1, SOWAHA, SPINK5, SPINK7, SPNS3, SPON2, SPRY1, SPRY2, SPRY4, SPTBN5, SPTSSB, SRMS, SRRM3, SS18L1, ST7, STAB2, STK38L, STMN2, STOML3, SULT1C4, SUSD4, SVOP, SVOPL, SYBU, SYCP2, SYN3, SYNDIG1, SYNDIG1L, SYNPO, SYNPO2, SYT14, SYT4, SYT7, SYT8, SYTL4, TAGAP, TAGLN, TAGLN3, TAL2, TAP1, TAT, TBKBP1, TBR1, TBX18, TBX3, TBX6, TBXT, TCF15, TCF21, TCTN3, TDRD5, TECRL, TENM1, TENM2, TFPI, TGM2, TGM4, THY1, TIFA, TIMD4, TIMP3, TLR3, TLX1, TLX2, TMC1, TMEM117, TMEM132B, TMEM132E, TMEM170B, TMEM196, TMEM204, TMEM207, TMEM268, TMEM82, TMPRSS4, TNFAIP3, TNFRSF13B, TNMD, TNNI1, TNNI2, TNNT3, TNR, TOGARAM2, TOPAZ1, TOX, TREML2, TRHR, TRIL, TRPM6, TRPM8, TRPV1, TRPV2, TSHZ2, TSPEAR, TTLL2, TTLL7, TTN, TWIST1, UAP1L1, UBAP1L, UNC5B, UNC79, UPK1B, UPK3B, UPP2, UTS2R, VAX1, VGLL2, VIP, VIPR2, VIT, VPS37D, VSTM2A, VWA1, VWDE, WDFY4, WFIKKN2, WIF1, WNT2B, WNT5B, XAF1, XIRP1, XK, XRRA1, ZEB2, ZFHX4, ZIC3, ZNF488, ZP4, ZPBP

Column: elife-28415-fig2-data1.xlsx-NT_v_HH13_Trailer_txt-Name
Genes (741): AANAT, ABCA12, ABCA13, ABCA7, ABHD8, ABI3BP, ABLIM2, ABLIM3, ACKR5, ACOT11, ADAMTS13, ADAMTSL3, ADCYAP1, ADGRA2, ADGRB3, ADGRG2, ADGRL4, ADHFE1, ADORA2A, ADPRHL1, ADRA1A, ADRA1B, ADRA2A, ADRB3, AFAP1L1, AGMO, AGT, AGTR2, AICDA, AIFM3, AKAP14, ALOX5AP, ALPK2, AMIGO3, ANGPT4, ANKFN1, ANKLE1, ANKRD13D, ANKRD55, ANKS4B, ANO1, ANO6, ANO9, ANXA1, ANXA6, APBB3, APC2, APLNR, AQP12A, AQP5, ARAP3, ARHGAP20, ARHGAP40, ARHGEF37, ARR3, ARX, ASB12, ASB14, ASB15, ASB2, ASS1, ASTN1, ATF3, ATP10B, ATP10D, ATP2A3, ATP6V1G3, ATP7B, ATXN1, B3GNT7, B4GALNT3, BAAT, BCAS1, BEGAIN, BIN2, BLK, BLNK, BMX, BPIFB4, BRD2, C14orf39, C1QTNF2, C21orf58, C3AR1, C9orf152, CA12, CA6, CA7, CABP1, CACNA1H, CACNA1S, CACNA2D3, CACNA2D4, CAD, CADPS2, CALB1, CALHM2, CAPN13, CAPN6, CAPN8, CAPS2, CAV3, CBFA2T3, CBLN2, CBLN4, CCDC102B, CCDC125, CCDC177, CCDC198, CCL4, CD244, CD34, CD79B, CD80, CD83, CD8A, CD93, CDH10, CDH12, CDH20, CDH22, CDHR2, CDYL2, CEBPB, CELSR2, CEMIP, CFAP99, CFD, CHAC1, CHGA, CHRDL1, CHRDL2, CHRM3, CHRNA10, CHRNA3, CHRNB3, CHRNB4, CIB1, CIDEA, CIMIP4, CIMIP5, CLC, CLCA2, CLDN4, CLIC5, CLUL1, CNGA1, CNGA2, CNTFR, COL13A1, COL15A1, COL17A1, COL19A1, COL22A1, COL23A1, COL25A1, COL3A1, COL4A2, COMP, CORO2A, CPA2, CPEB2, CPED1, CPO, CPZ, CRABP2, CRB2, CREB3L3, CRHR1, CRP, CRYBB2, CRYBG2, CSF1R, CST7, CXCL12, CYTH4, DAZL, DBX1, DCAKD, DDC, DDO, DDX4, DEFB1, DEGS2, DENND2D, DERL3, DHRS13, DIRAS2, DLK1, DLX1, DLX3, DLX5, DLX6, DMRT2, DMRT3, DNAH14, DNAH9, DNAI4, DNAJC6, DNASE1L2, DNASE1L3, DOK2, DOK5, DRC11, DTX4, DUSP29, DUSP8, DYNLT5, EBF3, EDN2, EFHC2, EGF, EIF5B, ELFN2, ELK3, EMX2, ENDOD1, ENPP3, ENPP7, EOMES, EPHA3, EPHA5, EPYC, EREG, ERG, ESAM, ESR2, ESYT3, EXPH5, EYA1, EYA2, EYA4, EZR, F13A1, F7, F8, FA2H, FADS6, FAM13C, FAM180A, FAM181A, FAM3D, FAM53B, FAM81A, FBLN5, FBXO43, FBXO47, FGF1, FGF10, FGF18, FGF20, FGF5, FGF8, FHAD1, FHL2, FHL5, FIBIN, FLI1, FLT1, FMNL1, FOXC2, FOXG1, FOXI3, FOXL2, FREM2, FRMPD1, FSTL3, FSTL5, GABRA4, GABRE, GABRG3, GAD2, GBE1, GCNT4, GDF2, GDPD5, GFRAL, GGT5, GJB6, GJD4, GLDN, GLIS1, GLIS3, GNA14, GNG13, GOLGA7B, GPR119, GPR12, GPR139, GPR146, GPR156, GPRC5B, GPX3, GRB7, GREM1, GREM2, GRHL2, GRIN2B, GRIN3A, GSC, GTF2A1L, GYPC, GYS2, GZMM, HAO2, HAP1, HAPLN1, HARBI1, HBZ, HCK, HCN2, HCN4, HEBP2, HEG1, HEPACAM2, HES5, HHATL, HIC1, HK3, HLX, HMX2, HPS1, HRG, HS3ST5, HS3ST6, HSD17B2, HSD3B2, HTR1A, HTR2C, HTR6, HYDIN, IGFBP7, IHO1, IL10, IL16, IL17REL, IL1R2, IL1RAPL1, IL22RA1, IMPG1, IMPG2, IRS2, ISL1, ISM1, ITGBL1, ITIH2, ITPR3, IYD, JADE2, KBTBD12, KCNA2, KCNA5, KCNF1, KCNJ16, KCNJ6, KCNK3, KCNS1, KCNS3, KCTD14, KIF19, KIF26B, KIF3C, KLF2, KLHL1, KLHL30, KLHL31, KLHL38, KNG1, KRT78, KYNU, LAD1, LAMA3, LAMB4, LAMC2, LAMC3, LCMT2, LDHD, LGALS4, LHX2, LINGO2, LIPI, LMCD1, LMOD1, LMTK1, LMX1B, LNP1, LOXL4, LRFN5, LRIT3, LRRC2, LRRC32, LRRC3B, LRRK1, LUZP2, LYPD6B, LZTS1, MAB21L2, MACC1, MAL, MALRD1, MAP3K6, MAP3K7CL, MASP1, MAT1A, MBL2, MC3R, MCOLN3, MCTP1, MCTP2, MEIG1, MEOX2, MEP1B, METAP1D, MFAP3L, MGAT4C, MGAT5B, MIS12, MISP, MKX, MLANA, MLPH, MMEL1, MMRN1, MOB3C, MOCOS, MOV10, MPEG1, MROH1, MROH8, MSC, MST1R, MSTN, MSX2, MTMR12, MTTP, MUC5AC, MUSTN1, MXRA5, MYBPC3, MYF5, MYL1, MYMK, MYO1H, MYOM3, MYOZ2, MZB1, NAALAD2, NANOG, NCF2, NDRG1, NDRG4, NEURL1B, NEUROD1, NEUROD4, NEUROD6, NGFR, NIM1K, NIPAL2, NKX2-5, NKX2-8, NLRC3, NODAL, NOG, NOL4, NPBWR1, NPBWR2, NPFFR2, NPR2, NPY5R, NR1H4, NR5A1, NRG2, NRIP3, NRXN3, NT5C1A, NT5M, NTMT2, NTN4, NTRK2, NTSR1, NUAK2, NXPH1, ODF1, ODF2L, OGG1, OR11A1, OTC, OTOG, OTOL1, OTOP1, OTOR, OTULINL, P2RX1, P4HA3, PADI2, PAFAH2, PAH, PAPLN, PARM1, PARP8, PAX1, PCSK5, PDE1B, PDE4D, PDE8B, PDGFB, PDLIM3, PDZD2, PDZK1IP1, PERP, PHC3, PHETA1, PI16, PIGR, PINLYP, PKIB, PLA1A, PLCB2, PLCD4, PLCXD1, PLEK2, PLEKHG5, PMEL, PNPLA2, POPDC1, PPARGC1A, PPFIA4, PPM1F, PPP1R17, PPP1R1B, PRDM12, PRDM16, PRDM8, PROC, PRRG3, PRRX1, PRRX2, PSPH, PTAFR, PTPN3, PXDNL, RAB37, RAC2, RAG2, RASSF6, RAX, RBBP8NL, RBM47, RCSD1, RELL2, RFLNB, RFTN1, RGS22, RGS4, RGS7, RHBG, RHOC, RHOV, RNF150, RNF212, RNLS, ROS1, RPRML, RRAD, RSAD2, RTN4RL1, RXFP1, RYR2, RYR3, S1PR4, SAMD11, SBSPON, SCEL, SCML4, SCN10A, SCN2A, SCN3A, SDCBP2, SEMA3B, SEMA3G, SEMA6B, SERPINA10, SERPINB10, SH2D4A, SH3BGR, SH3BGRL2, SHH, SHISA2, SHISAL1, SIAH3, SIGIRR, SIM1, SIX1, SLA, SLC12A1, SLC13A5, SLC14A2, SLC16A12, SLC18A2, SLC22A7, SLC25A48, SLC28A3, SLC2A5, SLC34A2, SLC35D3, SLC35F4, SLC38A4, SLC38A6, SLC39A12, SLC45A3, SLC4A9, SLC5A12, SLC6A12, SLC6A5, SLC6A6, SLC8B1, SMOC2, SNAI1, SNCA, SNTN, SOWAHA, SPINK5, SPINK7, SPIRE2, SPNS3, SPON2, SPRY2, SPRY4, SPTSSB, SRRM3, SSC4D, SSTR1, ST18, STAB2, STAP1, STEAP3, STEAP4, STK32B, STMN3, STMN4, STRA6, STRA8, SULT1C4, SUSD3, SYN3, SYNDIG1, SYNPO, SYNPO2, SYT10, SYT13, SYT2, SYT4, SYT7, SYT8, SYT9, TAGAP, TAGLN, TAT, TBX18, TBX3, TBX6, TBXT, TCIM, TCTN3, TDRD15, TDRD5, TECRL, TEKT5, TENM2, TFAP2E, TFPI, TFPI2, TG, TGM2, TIE1, TIFA, TIMP3, TLR3, TLX1, TLX2, TMED8, TMEM204, TMEM207, TMEM268, TMEM81, TMEM8B, TMPRSS4, TNFAIP3, TNFRSF1B, TNFRSF8, TNMD, TNN, TNNI3K, TOM1L1, TOPAZ1, TOX, TRAF3IP3, TRIM27, TRIM35, TRPC5, TRPC6, TRPC7, TRPM2, TRPM5, TRPM8, TRPV3, TSC22D3, TSPAN1, TTN, TWIST1, TXK, TXLNB, UGT8, UPK1B, VAX1, VEGFD, VGLL2, VGLL3, VIL1, VIP, VIT, VSTM2A, VSX1, VWA1, VWA2, WDFY4, WDR17, WDR27, WFDC2, WFIKKN2, WIF1, XAF1, XIRP1, XPNPEP2, YJEFN3, ZFHX4, ZIC3, ZNF536, ZNF692, ZNF777, ZPBP

Column: elife-28415-fig2-data1.xlsx-NT_v_HH15_Invasive_Front_txt-Name
Genes (1090): AANAT, ABCA7, ABHD3, ABLIM2, ABLIM3, ACAA1, ACACB, ACKR2, ACKR5, ACSL5, ACTA1, ACTC1, ACTG2, ADAMTS15, ADAMTS19, ADAMTS2, ADAMTSL1, ADAMTSL3, ADAP1, ADARB2, ADCY2, ADCY3, ADGRA2, ADGRB1, ADGRB2, ADGRB3, ADGRD2, ADGRL4, ADHFE1, ADORA2A, ADPRHL1, ADRA1B, ADRA2A, ADRB3, AFAP1L1, AFF3, AGBL1, AGBL3, AGR3, AGTR2, AGXT, AIF1L, AIRE, AK9, ALK, ALPK2, AMPD1, AMPD3, AMY1A, AMZ1, ANGPT1, ANGPT2, ANGPT4, ANGPTL2, ANKFN1, ANKK1, ANKLE1, ANKRD13B, ANKRD13D, ANKRD2, ANKRD22, ANKRD55, ANKS4B, ANO1, ANO6, ANO9, ANOS1, ANXA13, ANXA6, AOAH, AOC1, APBB3, APC2, APLNR, APOBEC2, APOLD1, AQP1, AQP12A, AR, ARAP3, ARHGAP22, ARHGAP25, ARHGAP40, ARHGAP44, ARHGEF37, ARHGEF4, ARR3, ARRDC4, ARSB, ASB11, ASB12, ASB2, ASNS, ASTN1, ATP10B, ATP12A, ATP1B4, ATP2A3, ATP6V1C2, ATP6V1G3, ATP7B, ATRNL1, B3GAT2, B4GALNT3, BAAT, BAMBI, BARX1, BATF, BCL2L14, BEST1, BEST3, BICDL1, BIN1, BMP2, BMP4, BMX, BPIFB3, BRD2, BRDT, BRICD5, BRINP2, BTBD17, BTNL2, C11orf16, C14orf39, C1QTNF12, C1QTNF6, C1S, C3AR1, C3orf52, C6orf163, C6orf58, C7, C9orf152, CAB39L, CABP1, CACNA2D2, CACNA2D3, CACNB1, CALCA, CALCRL, CALD1, CAMKK1, CAPN14, CAPSL, CARD11, CARMIL3, CASR, CATIP, CAV1, CAV3, CBFA2T3, CCBE1, CCDC125, CCDC170, CCDC180, CCDC3, CCDC33, CCL4, CCM2L, CCN4, CCR4, CD226, CD34, CD80, CD83, CD9, CD93, CDCP2, CDH12, CDH18, CDH20, CDH22, CDH5, CDH6, CDH7, CDHR3, CDHR4, CDKN1A, CDO1, CEBPB, CELSR1, CEP57L1, CFAP44, CFAP52, CFAP54, CFAP65, CFAP70, CHGB, CHODL, CHRD, CHRDL2, CHRM3, CHRNB3, CHRNB4, CHST8, CIB1, CIB3, CIDEA, CIDEC, CIMAP2, CIMIP5, CLC, CLIP4, CLMP, CLVS1, CNGA1, CNGA2, CNGB1, CNTF, CNTFR, CNTN6, COL12A1, COL13A1, COL15A1, COL17A1, COL23A1, COL25A1, COL4A1, COL4A2, COL9A3, COLEC11, CPA2, CPED1, CPLX1, CPN1, CPO, CRACDL, CREG1, CRNN, CRP, CRYAA, CRYAB, CRYBA2, CRYBA4, CRYBB2, CRYGN, CSDC2, CSF1R, CSMD2, CSPG4, CSRP2, CSRP3, CST7, CTNNA3, CXCL12, CXCL8, CYGB, CYP21A2, CYP26A1, CYP2R1, CYP4F22, CYP51A1, CYSLTR1, CYTH4, CYTIP, DAAM2, DACT1, DACT2, DAZL, DCN, DDX4, DEFB1, DERL3, DES, DGKI, DHRS13, DHTKD1, DIRAS2, DISP3, DLEC1, DLX1, DLX3, DLX5, DLX6, DMBX1, DMRTB1, DNAH14, DNAI4, DNASE1L2, DOCK3, DOCK8, DOK5, DPF3, DRAXIN, DRP2, DSCAML1, DSP, DUSP6, DUSP8, DYDC1, EBF1, EBF3, EDA2R, EDIL3, EDN1, EDN2, EDNRA, EDNRB, EFHC2, EGF, EGFL7, EGFR, EGLN3, EGR4, ELAPOR1, ELF3, ELFN2, ELK3, ENPP7, EOMES, EPCIP, EPHA3, EPYC, ERC2, EREG, ERG, ERP27, ESAM, ESCO1, ESYT3, ETNPPL, EVI2A, EYA1, EZR, F2R, F2RL2, F7, FADS6, FAM110A, FAM13C, FAM149A, FAM180A, FAM20A, FAM3D, FAM43B, FAM53B, FANCB, FASLG, FAT3, FBXO16, FBXO43, FBXO47, FCHSD1, FDFT1, FES, FEV, FGD4, FGF10, FGF20, FGF7, FGF8, FHAD1, FHL1, FHL2, FHL5, FILIP1L, FLI1, FLT4, FMN2, FOXC2, FOXD1, FOXE3, FOXI3, FOXL2, FOXN1, FOXN4, FOXO1, FREM1, FREM2, FRMPD1, FRMPD3, FSCN2, FSTL3, FXYD6, FYB2, GAB3, GABRA6, GABRB3, GAD2, GAL, GAL3ST1, GALNT15, GALNT17, GAN, GAP43, GATA4, GATA5, GATA6, GDF10, GDF5, GDNF, GFRA2, GFRAL, GGT5, GJA3, GJA8, GJA9, GJB1, GJB6, GLB1L, GLRB, GMIP, GNA12, GNGT2, GOLGA7B, GPC3, GPM6A, GPR143, GPR157, GPR37L1, GPR68, GPX3, GRB10, GRB14, GRB7, GRHL2, GRHL3, GRIA3, GRIA4, GRID2, GRIN3A, GRM1, GRM3, GSC2, GUCY1A2, GYPC, GZMM, HAND1, HAO1, HAO2, HAPLN1, HAPLN2, HBEGF, HBG1, HBZ, HDAC9, HEXB, HEYL, HGFAC, HHEX, HHIPL2, HHLA1, HLX, HMGCS1, HNF4G, HNMT, HOXA3, HPS1, HS3ST5, HSD17B2, HSD3B2, HSF5, HSPB1, HSPB8, HTR1B, HTR1F, HTRA3, IGFALS, IGFBP7, IGSF11, IGSF21, IGSF5, IHO1, IKBIP, IL10, IL17RD, IL17REL, IL18R1, IL1RAPL1, IL20RA, IL22RA1, INHBA, INPP4B, IPCEF1, IQSEC3, IRAK2, IRX4, IRX6, ISL1, ITGB5, ITPK1, JADE2, JAKMIP3, KAZALD1, KBTBD12, KCNF1, KCNH5, KCNJ16, KCNJ6, KCNK5, KCNQ3, KCNQ4, KCNS3, KCNU1, KCTD12, KCTD7, KDR, KIAA1671, KIAA1755, KIF26A, KIF26B, KIF6, KIT, KITLG, KLF2, KLF9, KLHL30, KLHL31, KLHL38, KLHL4, KLHL6, KRT4, KRT5, KRT78, KRT8, LAD1, LAMA4, LAMB4, LAMC2, LAMC3, LAMP3, LCAT, LCMT2, LDHD, LGALS2, LGALS4, LHX2, LINGO2, LINGO3, LIPG, LIX1, LMCD1, LMO2, LMO7, LMOD1, LMOD2, LMOD3, LMTK1, LMX1A, LMX1B, LNP1, LOX, LOXL4, LPAR1, LPL, LRBA, LRIG1, LRIT3, LRRC32, LRRC3B, LRRC72, LRRC9, LRRN2, LTK, LUM, LUZP2, LYG2, MAB21L1, MAB21L2, MACC1, MAMDC2, MAN1C1, MAP1A, MAPK10, MAPK8IP1, MARCO, MARVELD3, MASP1, MATN1, MBL2, MC1R, MECOM, MEF2C, MEGF6, MEGF9, MEOX2, MEP1B, METAP1D, MGST2, MID2, MKX, MLANA, MLC1, MLPH, MMP2, MMRN2, MOB3C, MOCOS, MOV10L1, MOXD1, MSC, MSLN, MSMO1, MSTN, MTTP, MUC13, MUSTN1, MXRA5, MYADML2, MYBPC3, MYCT1, MYF5, MYF6, MYH14, MYH7, MYL1, MYL2, MYL3, MYO15A, MYO7A, MYOC, MYOCD, MYOM1, MYOM2, MYOZ2, NAALAD2, NALF2, NANOG, NANOS3, NARF, NCAM2, NCF4, NDNF, NDST4, NEDD9, NETO1, NEU3, NEURL1B, NEUROD6, NEXN, NFAM1, NFASC, NFKBIE, NFKBIZ, NGB, NGFR, NHLH1, NIM1K, NIPAL1, NIPAL2, NIPAL4, NKD1, NKX2-5, NKX2-6, NLRC3, NMUR1, NNT, NODAL, NOL4, NOX3, NOX5, NOXRED1, NPBWR2, NPR2, NR1H4, NR2E1, NR5A1, NR5A2, NR6A1, NRCAM, NREP, NRG1, NRG2, NRIP3, NRN1, NRP1, NRP2, NRXN3, NSMF, NSUN7, NT5C1A, NTMT2, NTN1, NTN3, NTNG1, NTRK1, NTRK2, NTSR1, OBSCN, ODAD2, ODF1, OLFM4, OLIG3, OPN5, OPRD1, OR5AS1, OSGIN1, OSTN, OTOA, OTOG, OTOGL, OTOP1, P2RY11, P2RY2, P2RY4, P3H4, PADI1, PAFAH2, PAH, PAQR7, PARP9, PAX3, PCDHA11, PCP4, PDE1B, PDE4D, PDE6H, PDE8B, PDGFD, PDLIM5, PHACTR1, PHF21B, PHGDH, PI16, PIGG, PIGR, PIM1, PITPNM1, PKIB, PLA2G2E, PLCD4, PLCXD1, PLCXD2, PLD5, PLEKHA2, PLEKHG7, PLEKHH1, PLEKHH2, PLEKHS1, PLN, PLP1, PLPP4, PLVAP, PNPLA2, POLQ, POLR3G, POLR3K, POPDC1, POPDC2, POPDC3, POU1F1, PPARGC1A, PPEF1, PPFIA4, PPM1J, PPM1K, PPP1R14C, PPP1R17, PPP1R1B, PPP1R3B, PPP2R2C, PPTC7, PRDM6, PRKAA2, PRL, PROC, PROCA1, PRPF19, PRR16, PRRX1, PRRX2, PRSS23, PRSS35, PRSS57, PSAT1, PSCA, PSPH, PSTPIP1, PTCHD1, PTGER3, PTGES, PTN, PTPN22, PTPN6, PTPN7, PTPRB, PTPRE, PTPRQ, PTPRZ1, QRFPR, RAB25, RAB37, RAB44, RAI1, RAI14, RAMP2, RAMP3, RANBP17, RANBP3L, RASD2, RASGEF1C, RASGRP1, RASGRP3, RASSF5, RASSF6, RAX2, RBBP8NL, RBM47, RBP4, RBPJL, RBPMS2, RCAN2, RCSD1, RDH10, RDH5, REDIC1, REEP6, REM1, RET, REV3L, RFLNB, RFTN1, RFX4, RFX8, RGR, RGS22, RGS3, RGS9, RHBDL3, RHBG, RHO, RHOBTB1, RHOBTB3, RHOH, RIBC2, RIMS3, RIPPLY1, RNF150, RNF17, RNF213, RNLS, RPH3A, RPS6KB2, RSPH9, RSPO3, RTN4R, RUNDC3A, RUNX1T1, RYR3, SACK1B, SACK1C, SAMD11, SAMSN1, SCARF1, SCG5, SCGN, SCML4, SDCBP2, SELENOP, SELP, SEMA3B, SEMA3C, SEMA3E, SEMA3G, SEMA5B, SEMA7A, SERINC4, SERPINB2, SERPINI1, SEZ6L, SFT2D1, SGIP1, SH2D4A, SH2D5, SH3BGRL2, SH3TC1, SHH, SHISA2, SHOC1, SIGIRR, SIM1, SIX1, SIX6, SKAP1, SLA, SLC12A1, SLC12A3, SLC14A2, SLC16A12, SLC16A2, SLC16A5, SLC16A8, SLC1A3, SLC24A2, SLC25A12, SLC25A40, SLC25A47, SLC27A6, SLC28A3, SLC29A4, SLC34A2, SLC35F4, SLC38A4, SLC38A6, SLC39A12, SLC46A2, SLC4A10, SLC4A9, SLC5A12, SLC5A7, SLC5A8, SLC67A1, SLC6A1, SLC6A19, SLC6A7, SLC7A11, SLC7A5, SLC7A9, SLC8A1, SLC8B1, SLCO4A1, SLIT2, SMAD6, SMARCA4, SMOC2, SMPD3, SMPX, SMYD1, SNAI1, SORCS3, SOWAHA, SOX10, SOX18, SOX2, SOX5, SPECC1, SPINK5, SPINK7, SPON2, SPP1, SPRY1, SPRY2, SPRY3, SPRY4, SPTB, SPTBN4, SPTSSB, SRCIN1, SRL, SRRM3, SSC4D, SSPN, ST7, ST8SIA1, ST8SIA6, STAB2, STAC, STARD4, STEAP4, STK31, STK32C, STMN2, STOM, STS, SULT1C4, SUSD4, SVEP1, SVOP, SVOPL, SYN3, SYNDIG1, SYNDIG1L, SYNPO2L, SYT12, SYT13, SYT16, SYT7, SYT8, TACR3, TAFA1, TAFA5, TAGAP, TAGLN3, TAL2, TBX18, TBX2, TBX20, TBX3, TBX6, TBXT, TC2N, TCF21, TCTN3, TDRD5, TEKT2, TEKT5, TELO2, TENT5D, TESC, TET3, TEX36, TEX55, TFAP2B, TFAP2C, TFPI, TG, TGM2, TGM4, THSD7A, TIMD4, TLE5, TLR3, TLX1, TLX2, TM4SF18, TM4SF19, TM6SF2, TMC5, TMCC3, TMED4, TMEM130, TMEM132B, TMEM132E, TMEM170B, TMEM174, TMEM204, TMEM207, TMEM268, TMEM37, TMEM81, TNC, TNFAIP3, TNFRSF13B, TNFRSF8, TNFSF8, TNMD, TNNC2, TNNI1, TNNT2, TNNT3, TNR, TOM1L1, TOX, TRHR, TRIL, TRIM55, TRMT9B, TRPC6, TRPM1, TRPM3, TRPV1, TRPV3, TSEN15, TSKU, TTN, TWIST1, TXK, TXLNB, UAP1L1, UBAP1L, UMODL1, UNC45B, UNC5B, UNC80, UNC93A, UPK1B, VCAM1, VGLL1, VGLL2, VIL1, VIP, VIPR2, VRTN, VSTM2A, VSX2, VWA1, VWA2, VWA3B, WDFY4, WDR17, WDR54, WDR72, WFDC1, WFIKKN2, WIF1, WNT4, WNT5B, WSCD2, XAF1, XIRP1, ZAP70, ZBBX, ZIC1, ZIC3, ZNF704, ZNF804B, ZNFX1, ZP4, ZPBP

Column: elife-28415-fig2-data1.xlsx-NT_v_HH15_Leader_txt-Name
Genes (927): AANAT, ABCA13, ABCB11, ABCC8, ABHD3, ABLIM3, ACKR5, ACOT11, ACOX2, ACP3, ACSL5, ACTG2, ADAM8, ADAMTS10, ADAMTS19, ADAMTS7, ADAMTSL3, ADAP1, ADARB2, ADCY2, ADCY8, ADCYAP1, ADGRD1, ADGRD2, ADGRG2, ADORA2A, ADPRHL1, ADRA1A, ADRB3, AEN, AFAP1L1, AGBL3, AGMO, AGTR2, AGXT2, AIF1L, AIFM3, AJAP1, AKR1C1, ALCAM, ALKAL2, ALPK1, AMIGO3, AMZ1, ANGPT4, ANGPTL2, ANKDD1B, ANKEF1, ANKLE1, ANKRD13D, ANKRD2, ANKRD29, ANKRD33B, ANKRD55, ANKRD60, ANO1, ANO4, ANO9, ANOS1, ANTXR1, ANXA1, ANXA13, ANXA6, APC2, APLNR, AQP12A, AQP3, ARAP3, ARHGAP40, ARHGEF37, ARMC3, ARR3, ARX, ASAP3, ASB12, ASB15, ASIC4, ASTN1, ATP10B, ATP12A, ATP1B4, ATP2A3, ATP6V1G3, B3GNT7, B4GALNT3, BACH2, BARX1, BCAS1, BCL11A, BCL2L14, BFSP2, BIN1, BIN2, BLNK, BMP2, BMP4, BMPR1B, BRD2, BRDT, BTN1A1, C14orf39, C1QTNF12, C1QTNF6, C1S, C1orf116, C20orf96, C3AR1, C6orf163, C9orf152, CA6, CAB39L, CABCOCO1, CACNB1, CALCA, CALCRL, CALD1, CALHM5, CAPN13, CAPN8, CARD9, CARMIL2, CASZ1, CATIP, CATSPERE, CAVIN1, CBFA2T3, CCBE1, CCDC125, CCDC170, CCDC177, CCDC180, CCDC181, CCDC198, CCDC3, CCL4, CCR4, CD34, CD80, CD83, CD93, CDH20, CDH4, CDH6, CDH7, CDHR4, CDKN1A, CELSR1, CERS3, CFAP184, CFAP52, CFAP65, CFAP99, CHGA, CHODL, CHRDL2, CHRM5, CHRNB3, CHRNB4, CIB1, CIDEA, CIMAP3, CIMIP5, CLC, CLCA2, CLDN10, CLDN4, CLMP, CLUL1, CLYBL, CNGA1, CNGA4, CNNM2, CNPY3, CNTFR, CNTN6, COL13A1, COL16A1, COL17A1, COL23A1, COL25A1, COL4A1, COL4A2, COL7A1, COL9A3, COLQ, CORIN, CPA2, CPED1, CPLX1, CPO, CPZ, CRACR2A, CRB1, CRNN, CRP, CRYBB2, CSF1R, CSGALNACT1, CSMD1, CSRP3, CST7, CTSS, CXCL12, CXCL8, CXCR4, CYP17A1, CYP4F22, CYP51A1, CYTIP, DAAM2, DACT2, DCAKD, DCLK1, DCN, DDC, DEFB1, DERL3, DHRS13, DHRS9, DIRAS2, DLK1, DLX1, DLX3, DLX5, DLX6, DMBX1, DMRT2, DMRTB1, DNAH1, DNAH14, DNAI4, DNASE1L2, DNASE1L3, DOK5, DRAXIN, DRC11, DRC5, DSCAML1, DSP, DUSP6, DYDC1, EBF2, EBF3, ECE1, EDIL3, EDN1, EDN2, EDNRA, EDNRB, EGF, EGFR, ELAVL2, ELF3, ELK3, ELL2, ELN, EMP1, ENPP3, ENTPD3, EPCAM, EPCIP, EPHA3, EPHA5, EPHA7, EPHX4, EPYC, ERC2, EREG, ERP27, ESAM, ESM1, ESYT3, EYA1, EYA2, EZR, FABP5, FADS6, FAM13C, FAM181A, FAM53B, FANCB, FASLG, FBXO16, FBXO43, FBXO47, FDFT1, FGD4, FGF10, FGF18, FGF20, FGF3, FGF4, FGF5, FGF7, FGF8, FGG, FHL2, FILIP1L, FLI1, FOXC2, FOXG1, FOXI3, FOXL2, FOXN4, FOXO1, FOXRED1, FREM2, FRMD4B, FRS3, FSCN2, FST, FSTL5, FYB2, GAB3, GABRA5, GABRA6, GABRE, GAL3ST1, GALNT9, GAN, GATA3, GATA5, GATA6, GATAD2B, GCNT4, GDF10, GDF2, GDNF, GFRA3, GGT5, GHRH, GJB1, GJB6, GLDN, GLI1, GLIS1, GLIS3, GLRX, GMEB1, GMIP, GNA14, GOLPH3L, GPC3, GPR139, GPR156, GPR68, GPRC5C, GPRIN3, GPX3, GRB7, GREM2, GRIA3, GRIN2B, GRM7, GSG1L, GSTA3, GTF2A1L, GTPBP6, GUCY2C, GYPC, HABP2, HAL, HAND1, HAO2, HAPLN2, HAVCR1, HBZ, HCN2, HCN4, HEBP2, HEPACAM, HES5, HEYL, HHEX, HHLA1, HIC1, HIVEP2, HLX, HMGCS1, HNF1B, HNF4G, HOXB1, HPS1, HPSE, HRH3, HSD3B2, HSP90B1, HSPA5, HTATIP2, HTR1B, HTR6, IFIH1, IFITM3, IGFBP4, IGFBP7, IHO1, IL10, IL13RA2, IL15, IL16, IL17RD, IL17REL, IL2RG, INSYN1, IQSEC3, ISL1, ITGA2, ITGB2, ITGB5, ITIH5, JADE2, JAKMIP1, JAKMIP3, KAZALD1, KBTBD12, KCNE4, KCNF1, KCNH1, KCNJ15, KCNJ16, KCNJ6, KCNJ8, KCNK2, KCNK3, KCNS3, KCNU1, KIAA0513, KIF19, KIF26A, KIF26B, KIF6, KITLG, KLHDC8A, KLHL30, KLHL38, KMO, KNDC1, KRT4, KRT5, KRT75, KRT78, KRT8, KYNU, LAD1, LAMB4, LAPTM4B, LAT2, LCMT2, LDB3, LDHD, LGALS4, LGR5, LGR6, LHX2, LHX6, LIPG, LITAF, LMCD1, LMO2, LMO7, LMOD1, LMX1A, LMX1B, LNP1, LOXL4, LPAR1, LRBA, LRIG1, LRIT3, LRRC32, LRRC56, LRRC9, LRTM1, LUM, MAB21L2, MACC1, MAMDC2, MAN1A1, MAOB, MAP3K19, MAP3K6, MAPT, MASP1, MASP2, MATN3, MBL2, MBP, MC1R, MCMDC2, MCOLN3, MECOM, MEGF6, MEGF9, MEP1B, METAP1D, MFAP3L, MGAT5B, MGP, MIS12, MLANA, MLC1, MLH1, MMP2, MMRN2, MOCOS, MOXD1, MPEG1, MROH1, MROH8, MSC, MSLN, MSMO1, MSS51, MSX1, MTMR12, MTTP, MUC13, MUC16, MUC5B, MUSTN1, MXRA5, MYF5, MYL1, MYL4, MYO1D, MYO7A, MYOC, MYOM1, MYT1, NALF2, NANOG, NCF2, NDNF, NDP, NDRG4, NEDD9, NEK11, NELL2, NEU4, NEURL1B, NEUROD1, NEUROD4, NEUROD6, NFAM1, NGB, NGFR, NHLH1, NIN, NINJ2, NIPAL1, NIPAL2, NKAIN1, NKX2-5, NKX2-6, NLRC3, NMNAT3, NNT, NOX3, NOX5, NPAS2, NPBWR1, NPFFR2, NPR2, NPY, NPY5R, NR1H4, NR2E1, NR5A1, NRG3, NRIP3, NRN1, NRXN3, NT5C1A, NTMT2, NTN4, NTRK1, NTSR1, NUAK2, NUDT3, NXNL1, NXPH2, NYAP2, ODAD2, OLIG3, OPN5, OSTN, OTC, OTOG, OTOGL, OVCH2, P2RY4, P4HTM, PADI1, PAFAH2, PAH, PAMR1, PAPLN, PAPPA, PAQR7, PARD6A, PARM1, PAX1, PAX3, PCDH15, PCGF5, PCMTD1, PCP4, PCSK5, PDE1B, PDE6H, PDE8A, PDE8B, PDGFA, PDGFD, PDZK1IP1, PERP, PFKFB4, PGAP3, PGR, PHACTR1, PHF21B, PIGR, PIK3AP1, PIM1, PINLYP, PITPNM1, PJVK, PKIB, PLB1, PLBD2, PLEKHA2, PLEKHH1, PLEKHH2, PLEKHO1, PLP1, PLVAP, PLXNA4, PNMT, PNPLA2, POF1B, POPDC1, PPARGC1A, PPDPFL, PPM1L, PPP1R17, PPP1R1B, PRDM12, PRDM16, PRDM8, PRELP, PRKAA2, PROCA1, PRRG3, PRRG4, PRRX1, PRRX2, PRSS35, PRX, PSCA, PTCHD1, PTGES, PTN, PTPN6, PTPRB, PTPRE, PTPRK, PTPRQ, PTPRZ1, PXDNL, R3HDML, RAB11FIP5, RAB37, RAC2, RAMP2, RANBP3L, RAP1GAP2, RASGRP3, RASSF2, RASSF5, RASSF6, RAX, RBBP8NL, RBM47, RBPJL, RCAN2, RCCD1, RCSD1, RDH5, REDIC1, RERG, RET, RFLNB, RFX8, RGR, RGS3, RGS7, RGS8, RHBDL1, RHBDL3, RHBG, RHOBTB3, RHOH, RHOV, RIMS3, RIPK4, RNF150, RNF212, RNF213, ROS1, RSPO3, RTN4R, RUBCNL, RUNX1T1, RXFP1, RYR2, RYR3, S1PR1, S1PR4, SACK1G, SAMD11, SBK1, SBK3, SCEL, SCIN, SCN2A, SCRG1, SCTR, SCUBE2, SDCBP2, SDHC, SEC16B, SELENOP, SEMA3C, SEMA3G, SEMA7A, SERPINA10, SERPINB2, SEZ6L, SFT2D1, SGIP1, SGPP2, SH2D4A, SH2D4B, SH3BGRL2, SH3GL3, SH3RF3, SH3TC2, SHISA2, SHOX2, SIX1, SIX6, SLA2, SLC12A1, SLC13A5, SLC14A2, SLC15A2, SLC16A12, SLC18A2, SLC20A2, SLC22A16, SLC25A12, SLC25A40, SLC25A48, SLC26A6, SLC27A6, SLC28A3, SLC2A5, SLC2A6, SLC34A2, SLC38A4, SLC38A6, SLC39A12, SLC4A4, SLC4A9, SLC5A12, SLC5A8, SLC6A1, SLC6A11, SLC6A12, SLC6A17, SLC6A18, SLC6A7, SLC7A10, SLC8B1, SMAD6, SMOC2, SMPD3, SNAI1, SNAP25, SNX18, SOCS2, SOWAHA, SOX10, SOX13, SPAM1, SPATA4, SPINK5, SPINK7, SPIRE2, SPNS3, SPON2, SPRY2, SPRY3, SPRY4, SPTLC3, SPTSSB, SRGN, SRMS, SS18L1, SSTR3, ST18, ST7, ST8SIA1, ST8SIA6, STEAP3, STEAP4, STK31, STK32A, STMN4, STOM, SULT1C4, SUSD4, SVOPL, SYT12, SYT2, SYT8, TAFA1, TAFA5, TAGAP, TAGLN, TAGLN3, TAL2, TAP1, TAT, TBKBP1, TBX18, TBX3, TCF21, TDRD6, TEKT5, TENM2, TEX36, TFAP2B, TFAP2C, TFPI, TGM2, TGM4, THBS4, THSD1, THSD7A, TIE1, TLE5, TLX1, TM6SF2, TMEM116, TMEM132E, TMEM163, TMEM204, TMEM207, TMEM268, TMEM82, TMEM86A, TMPRSS3, TMPRSS4, TNFAIP3, TNFRSF4, TNMD, TNNI1, TNNI2, TNNT2, TNR, TOM1L1, TOPAZ1, TOX, TP63, TRAF3IP3, TRHR, TRIL, TRIM27, TRIM55, TRIM67, TRPC3, TRPM2, TRPM3, TRPV1, TTLL2, TWIST1, TXK, UBASH3A, UBXN11, UNC45B, UNC5A, UNC5B, UNC5D, UPK1B, UPK3B, USF1, USP13, UTS2R, VCAM1, VEGFD, VGLL1, VGLL2, VIP, VSTM2A, VWA1, VWA3B, VWC2, WDR17, WEE2, WFDC1, WFDC2, WIF1, WIPF3, WNT5B, WNT7B, XPNPEP2, ZEB2, ZFAND2B, ZIC1, ZIC3, ZNF488, ZNF541, ZNF804B, ZP4, ZPBP, ZPLD1
